Paper: PMC5481693
Gene lists read by software from the paper's tables and supplementary files (Rummagene). Names were converted to human gene symbols, whatever the organism studied; row order is not kept.

Column: main.nxml--Formulation_code
Caption: w/w and 100.04% w/w. The results of postcompression parameters are summarized in Table 4, **Table 5**  Postcompression parameters of orodispersible tablets of valsartanF1F2F3F4F5F6F7F8
Genes (6): F2, F5, ATP5PF, F8, F3, F7
